Gene lists read by software from the paper's tables and supplementary files (Rummagene). Names were converted to human gene symbols, whatever the organism studied; row order is not kept.

Genes (100): MPIG6B, RHOBTB1, ITGA2, PKHD1L1, TSPAN33, MYL9, MMD, ALOX12, LGALSL, ABCC3, SIAE, PLAAT1, TREML1, CTDSPL, TUBA8, ITGB5, JAM3, ARHGAP21, AVPR1A, SUCNR1, ARMC3, MAP1A, TNFSF4, MEST, LIPH, PRKG1, PCYT1B, ZNF778, OXTR, ARHGAP6, PROS1, GP1BB, CLEC1B, PRKAR2B, MYLK, ATP9A, EHD3, ACSBG1, TSPAN9, SH3TC2, VEPH1, LAPTM4B, BEND2, LMNA, SPARC, BEX3, PRKAR1B, SEPTIN4, FHL1, ABLIM3, ITGA2B, SEPTIN5, GPC5, SYNM, FSTL1, ASAP2, COL6A3, MMRN1, GFI1B, TDRP, SAMD14, ACTR3B, MMP1, CLDN5, CXCL5, PARD3, SYTL4, C1orf198, F2RL3, PF4, SLC8A3, COL10A1, ARG2, CRACD, LHFPL6, PCSK6, TTC7B, MGLL, GP9, PROSER2, EGF, ANO6, DENND2C, CLU, CMTM5, CABP5, TSC22D1, LTBP1, ITGB3, DAB2, VIL1, SEC14L5, FRMD4B, KCND3, CALD1, PTGER3, FGF2, FRMD3, TUBB1, ACCSL
Column: Table2.XLSX-magenta-GeneID; Table2.XLSX-magenta-SYMBOL
Caption: Click here for additional data file

Genes (98): MS4A14, HELZ2, DDX60, TNFAIP6, STAT2, C3AR1, CD274, PLSCR1, OTOF, C20orf203, ISG15, RSAD2, IFIT2, OAS3, SLC2A6, SIGLEC1, DHX58, MYOF, SCO2, EPSTI1, LAMP3, EPHB2, HES4, RUFY4, MSR1, IFIT1, GBP6, PRKD1, LY6E, OLFM1, IFI44L, IFIT5, SERPING1, CIMAP1B, IFI27, SPATS2L, TRIM6, IFIT3, ZBP1, SASH1, P2RY14, TRIM22, AGRN, TMEM123, MRAS, C1QA, CMPK2, C2, OASL, FPR3, EIF2AK2, CCL8, FMNL2, IFITM3, ACY3, SPIC, USP18, ETV7, L1TD1, TREX1, IFI44, DTX3L, DHDH, PLCXD1, GBP1, OAS2, IFI35, TRIM69, OAS1, SIK1, PARP14, ZNF496, RNF213, PLSCR2, RTP4, HERC5, GBP4, ATF5, SAMD9L, TLR7, IFI6, UBE2L6, XAF1, PDCD1LG2, HERC6, MS4A4A, GSTK1, CPED1, MS4A7, SAMD4A, IFIH1, EXOC3L1, MX1, LAP3, IRF7, LGALS9, FAP, C1QB
Column: Table2.XLSX-pink-GeneID; Table2.XLSX-pink-SYMBOL
Caption: Click here for additional data file

Genes (58): PIK3R6, CCR3, SYCP2L, P2RY2, CYSLTR2, VLDLR, SLC16A14, MEIS2, ADORA3, CEBPE, ASB2, IL33R, GPR82, PTGDR2, SPNS3, SLC29A1, SMPD3, CLC, SLC4A8, CACNG6, ADAMTS7, CACNG8, TRIM49D1, MS4A3, ABTB2, ADGRE1, CCL23, OLIG2, ENPP3, VSTM1, TRPV3, PLEKHA7, THSD7A, ALOX15, SIGLEC8, CDK15, CPA3, PRSS33, IDO1, HDC, IL5RA, CD101, CNR2, SRGAP3, RPS6KA2, THBS4, ACSM3, GPR34, TRPC6, MS4A2, HRH4, AKAP12, TRIM64B, SLC7A8, FCER1A, EFCAB5, IL34, FRRS1
Column: Table2.XLSX-purple-GeneID; Table2.XLSX-purple-SYMBOL
Caption: Click here for additional data file

Genes (62): FCRL1, CTAGE4, TNFRSF13C, MACROD2, MYO1B, EBF1, CD19, PRCD, ARL10, PTPRK, TCL1A, PCDH9, CARMIL2, LARGE2, SLC17A9, ENAH, DSP, CELSR1, LARGE1, LRFN2, ABCB4, SYN3, PPP1R9A, SCN3A, KCNG1, IL6, FCRLA, BACH2, CORO2B, HLA-DQA1, MS4A1, CD22, JUP, BICDL1, PAWR, CXCR5, ZNF860, COL4A3, NIBAN3, CYB5R5, LCN10, PLEKHG1, CD180, GUCY1A2, OSBPL10, AKAP6, SNX22, FCER2, KCNH8, COL19A1, KLF8, BHLHE41, SPIB, CR2, TLE2, PAX5, MAGED4B, ZNF358, FAM177B, PMEPA1, FAM111B, BLNK
Column: Table2.XLSX-red-SYMBOL
Caption: Click here for additional data file

Genes (1236): ATG2A, NFIL3, CKLF-CMTM1, ACTG1, SLC1A3, PKP4, KLHDC8B, CCDC9B, CAMP, KIF21B, TPCN1, IGF2R, CFP, ITGAM, VDR, BCAT1, USP10, EIF4G3, ATP7B, FBN2, TGFA, ZFHX3, CHCHD10, RAP1GAP2, NHS, CCDC69, ZNF384, GJB7, GYG1, ANXA11, HECW2, MAP4K1, DDX60L, RYR3, ZNF646, TAB2, B4GALT5, C7orf25, AHNAK, UBOX5, LENG8, SPRY3, NSMAF, ARHGAP17, CST7, NLGN3, PRKCB, S100A11, RUBCN, LRRC37A2, CTBS, NAV1, MCTP1, MYD88, WASHC2C, FCAR, MANSC1, INKA2, ABTB1, VAPA, PPP6C, PACS1, TADA3, IQCN, ATP2B4, NDST1, CHSY1, KIAA0319, POLR2J3, MX2, TMEM63C, CLCN4, TMEM255A, ARHGAP1, FKBP1A, MSN, TBC1D10B, DIP2B, FAM193A, UBR4, MTARC1, RRAGD, ACTA2, CDS2, DCAF7, CD55, AQP9, CABLES2, RAB14, FTH1, DPY19L3, LGALS9C, MAVS, ZNF341, TRIM3, ALDH1A2, CNN2, MTMR7, BRPF3, MAST3, ARID5A, STS, CXCL16, TESMIN, ARHGEF2, SPDYC, MSRB2, PPFIA1, DNM2, NME8, VPS37B, ANKRD2, CYB5R3, ROPN1L, SAMD4B, TP53INP1, RGPD2, BTG2, LCN2, SREBF2, DIAPH1, NPEPPS, MT2A, PFKFB2, PRDM5, NUDT4B, ARHGEF11, MAB21L3, LOXHD1, CCDC97, XPO6, WIZ, SH3BP2, JAK3, MOSPD2, KIAA1671, CD68, SCGB1C1, COL7A1, UQCRHL, DDAH1, KPNB1, IL1RN, TINAGL1, MAP4, ZDHHC19, PLCB2, STARD13, OR52B2, SCRG1, CELF2, RFX2, CPQ, IGF1R, MICALL2, LXN, IFITM10, PYGM, UBASH3B, R3HDM2, DUSP1, CTIF, TM9SF2, ALOX5AP, SERPINA1, KIAA0825, ST3GAL1, IRF2, EXT1, ARB2A, KIAA0319L, DLEC1, PLIN5, CACNA2D2, IL18R1, H1-6, BASP1, GNB2, RASGRP4, BTNL8, ZDHHC8, HOXB3, LSMEM1, ITGAX, CYP27A1, ZNF652, DCTN4, SKI, TIMP1, NFAM1, TMEM45B, AQP7, BICDL2, MVB12B, ARAP3, AOC3, ITGAD, CHD7, SIPA1L3, AFDN, MAPRE2, INHBB, CLEC4E, GRB10, PROC, RALGAPA2, FLI1, TNRC18, MAP3K14, DOC2B, NIBAN1, SIRPA, LRP1, ABCA13, MPZ, MYO10, IRAG1, F5, FKBP5, FHIP2A, PI4KA, CLEC1A, IL10, MSRB3, ZFP36L1, WDFY3, NACC1, QSOX1, PRKACA, UBE2Z, ELF4, H3-7, VAMP1, TDRD9, MSRA, SLC24A4, NECTIN1, RHOG, VASP, STX11, RCN3, CXCR2, RASSF2, DAPK2, SLC51A, CCDC170, CCNI, TANC2, SERINC3, DLG5, HIPK1, FRY, CPNE2, LTB4R, WDTC1, SLC22A15, SLC15A2, CYP4F3, AKNA, GNAS, TPPP, SORL1, MME, MXD3, RASSF3, IL18RAP, DGAT2, SVIL, DNAAF11, CR1, SIRPD, IGSF9B, REPS2, MMP9, TMEM164, SOS2, ZDHHC18, HGF, ACP3, RAPGEF5, PLAU, ARID3B, PTPN18, THOC5, CTTNBP2, TLE3, PDLIM7, MLF2, ITLN2, MGRN1, ZBTB7B, DOCK5, MAML1, CCNJL, SP110, ZNF106, EYS, DHRSX, SBNO2, WLS, DUSP8, USB1, TBC1D3B, GLMP, ERN1, CIC, STAT3, HPCAL1, CDK14, CEACAM4, CFAP92, SPNS2, KCNC4, PLEKHM3, MLXIP, RAC2, RAD23A, PXK, MCTP2, WSB2, RBM47, ITGA9, CACHD1, EPHB1, TTLL4, ARHGDIA, PHACTR1, LRRFIP1, IL1RAP, ASPH, DGKG, ZFP36, PIEZO1, DACH1, PREX1, GNG2, CLEC5A, KAZN, DNAJB5, ZMIZ1, KRT23, PPP1R12B, ACTN4, SMARCD3, LDB1, F11R, EFCAB12, SNX20, ATP11A, PLPPR2, CYFIP2, ADGRG3, SPATA6, DHRS9, NR6A1, COL9A3, KCNN3, RNASE3, EVI2B, IL2RG, GPRIN1, ORM1, CSF3R, DYSF, NDEL1, SLC35A4, CRISP3, RAC1, DSC2, EHD1, S100A9, PIAS1, CXCR1, C3, CEACAM6, SULF2, NTNG2, BLTP1, TRAF3IP2, SIPA1L1, ALPL, AVIL, QPCT, GIPC3, KDM3B, TLE4, CAPN13, SLC41A1, MTMR10, OR5AN1, CDC42EP2, ATP5F1D, KDM6B, UBN1, PNRC1, PCNX1, ZDHHC3, RAPGEFL1, SRPK1, PLXNA2, ASS1, ARHGEF17, NRBF2, CRAT, TMEM140, TSHZ3, CANT1, AKAP13, DOCK4, AGAP2, LILRA6, ERF, FOXN3, FBXL13, TET3, FOLR3, LRRC70, BMX, MTF1, SEC14L1, SESN2, ACSL1, CPD, LILRA5, ITPK1, GAB2, NCOA2, PRRC2A, FAM53C, SLC26A8, STK10, SP1, ITGA1, CNTNAP3C, CLTC, SLC7A11, INHBA, PLXNC1, POFUT2, SMPDL3A, NLRP12, RNPEPL1, FGF13, OLFM4, JDP2, TBC1D2, PLB1, THBD, RBP7, AOC2, MAP3K3, ITPRIP, ANKRD52, NCOA3, ZNF66, SLA, REL, FAM168A, ATP2C2, OR52K1, FMN1, LIN7A, TAF11L5, TTLL3, PHF2, SLC67A2, ECE1, FCRL5, SF3A1, FOXJ2, GHRL, BICRA, LY75-CD302, ZHX2, PYGL, RUBCNL, ZNF516, TEKT2, RMI1, SLC28A3, PTP4A1, POU2F2, EPN1, HLX, ARF4, BCORL1, WASF3, ANKRD33B, LOC400499, GALNS, STEAP4, GMIP, CUEDC1, TAF6, CDKL5, DNASE1, PEF1, HS1BP3, BET1L, FOSL2, ACTN1, G0S2, ARFGEF3, CFAP45, ASPRV1, FBN1, KL, ELAPOR1, MXD1, ST6GALNAC3, MED12, RAB3D, B4GALT1, ANKRD55, ARHGAP26, NSUN7, AOAH, SH2D3C, MAPK1IP1L, HIPK2, KATNBL1, TMEM184B, ABR, SEC24D, KCNE1, PADI2, STK35, EIF1, CAVIN1, TAPBP, MGAM2, HAUS4, FLOT2, IFITM1, POMK, CKAP4, CD177, OSM, MYO1C, PELI2, ELL, SSH2, PCBP1, HDAC7, KCNA3, B4GALNT2, OR52K2, LOC102723475, MYBPC1, PXN, PML, CSF2RB, HMBOX1, MAPK7, NPIPB11, MEF2D, DTX4, TNFAIP2, MED26, NHSL2, MKNK2, ATOSB, PBX3, PRUNE2, MERTK, FYB1, TRIM25, SLPI, SBK1, MAST4, CACNA1E, ZNF827, TMEM185B, RPGRIP1, PGGHG, MKNK1, TNFRSF1A, CLEC18C, IL1R2, CHI3L1, TBL1X, ZFAND3, LAPTM5, PI3, CYSTM1, HCFC1, HRH2, TMEM106A, UPB1, NAMPT, XKR8, BEND7, PFKFB3, UPK3BL2, LRRC75A, CXCL1, WDFY4, GBA1, H6PD, CYYR1, MAFB, RTP5, CHP1, CEP63, STARD10, PHLPP1, ALDH1L2, FBRS, CLEC4D, MBP, GMDS, ALOX5, H2AB3, ZNF319, SERPINB10, OLIG1, STRADA, AGBL5, NEBL, BCL9L, LRRTM2, ANXA3, TIMP3, MYADM, SECTM1, PLBD1, BRD3OS, RNASEK, ADM, RAB36, DBN1, ZNF746, ATP6V0C, ANKRD22, RDH5, SPP1, TCN1, MICAL1, APLP2, PPARGC1B, CYP4F2, SRCAP, RAB27A, PLCG2, TCF7L2, FNDC3B, MYO7B, CYP4F12, SKAP2, AP1G2, HEPH, P2RY13, SLC6A6, NBPF26, MOK, RAB5C, MBD6, JUNB, AGTRAP, ILK, TAOK1, OR56A1, SIRPB2, DIAPH2, SF1, CBS, TLR6, KLF7, WIPF1, GPR107, NAPA, VPS13D, PGLYRP1, MEGF11, PRDM10, ERGIC1, EPAS1, BACE1, S100A8, OLAH, DRC12, MMP8, IRS2, MEGF9, NUAK2, FAM219A, LTF, DHRS12, MAPKAPK2, ATF7-NPFF, OTUD5, EIF4EBP2, PPP2R5D, IRAK3, GOLGA6L7, BAZ2A, PTPRN2, GPR141, PRAM1, CEP295NL, KATNIP, MARK2, NQO2, BCL9, PLXND1, IL1R1, GTPBP1, TP53INP2, PLPP3, FAR2, CMTM1, TMCC3, H1-4, CDC42EP3, EPHB4, CDH26, CREBBP, KATNB1, TRPM6, SLC35E3, VWF, DLG4, TACC1, SBF2, SLC48A1, GPR84, SPTY2D1, NIPBL, MINK1, SGMS2, STIMATE-MUSTN1, MAU2, FCGR1A, LOC122455342, ADAP2, CBFA2T3, OPLAH, SPOCD1, BRD4, ZFP92, LOC107983987, TNFRSF10C, TPP1, HNRNPUL1, KCTD12, WIPF2, KIAA1958, GATAD2B, ZBED6, FOXP4, SPTLC2, FHL3, CCN3, DCST1, MRC1, BTF3, SIN3B, MAK, NR2C2, OR52I2, FAM120A, INSC, TPST1, LILRB3, FAM53B, TET2, ETV6, CD24, CLPTM1, LRRC4, MILR1, SCARB1, B3GNT8, KIF3C, SMAP2, PCNX3, MBOAT7, RPH3A, HIP1, VNN1, HORMAD1, SRPRA, ORM2, SEC61A2, QTGAL, KIF27, S1PR3, KIAA0513, C5AR1, WWP2, BCL3, TLR2, PIM2, DOCK2, DAG1, ADAM19, CORIN, DHX34, ARID1A, NPIPB9, MOB3A, SPAG6, HCAR2, NBEAL2, SH3PXD2A, FTL, LATS2, CHRNA7, SNX27, MAP2, CHIT1, AP5B1, LRRN1, ZNF710, TCN2, E2F3, HAL, SLX4IP, ADAMTS2, ABCG1, AFAP1, SUSD6, ABHD4, TLR8, NDRG1, RNF24, TRIM9, OR2B6, NUMB, DYNLRB1, REXO1, FCGR3B, LOC124904411, ADAR, BICRAL, CPSF7, SEMA4D, AKR1B15, NACC2, SLCO3A1, TMEM144, MMP25, ZNF429, SLIT1, BCL6, NCF1, RIN3, CADM4, SH3BGRL3, ITIH4, EGLN1, GPSM3, ECHDC3, CYP1B1, DAAM2, G6PD, GRAMD1A, COL9A2, TTYH3, SIRPB1, NEK6, GRINA, HLA-C, TAS2R60, IQSEC1, LHFPL2, TMEM88, H2BC18, SPAG1, MAP2K3, RGL4, PLIN4, CTRL, PPP1R3B, ZCCHC24, LSM12, UBE2D1, CPEB3, MAP2K6, DMPK, NEK8, CEACAM8, IL31RA, SIPA1L2, FGD3, POMT2, LYVE1, OR52B4, SLC22A1, RNF144B, COL18A1, LAMB2, ACIN1, NLRP1, RFX1, TMEM94, SEMA4A, ZZEF1, DOK3, TBKBP1, PCBP2, AMPH, PNPLA1, PHC2, PRRG4, RELT, RNASE2, MYO5A, CENPO, TIMP2, SH3RF3, C2CD3, RFLNB, GSK3A, IFITM2, ANPEP, ZNF619, ICAM1, PATL1, CSAD, ARHGAP29, IDS, KREMEN1, CLMN, KCTD21, MAGEA10, SIGLEC10, MAP1LC3B2, SSH1, TSPAN2, PRR13, NADK, PADI4, ANKRD34B, C3orf62, KMT2D, XYLT1, KIAA0930, LILRB2, FCER1G, RIPK3, IKZF1, CARD6, SORT1, RTN3, NEDD9, CARD8, MAFG, TPCN2, C1RL, GPR27, PTK2B, LRP10, SLC12A6, N4BP1, RAB5B, ZNF687, GLT1D1, TMEM272, SIGLEC5, CMIP, IL17RA, CEBPD, SLC22A4, UBQLN2, NSG2, SLC4A5, KCNJ15, RESF1, PLAUR, LHX4, AGPAT1, STAT5B, APOBEC3A, PABPC1L, RAPGEF1, CCNK, FMNL1, AIM2, TMEM121B, ARSA, SPATA2, CFAP54, APPL2, ELMO1, LPCAT3, ZNF592, TP53I11, PLK2, CD74, KDM1B, FLNA, SLC6A19, CCDC71L, AGFG1, PGM5, TLR5, ACOXL, FPR1, FOS, PAK1, FPR2, PTTG2, NLRP6, NCSTN, PILRA, HEG1, GARIN1A, PDLIM2, CAMK1D, PLEKHO2, NATD1, CD33, HP, MAML3, PRMT2IP, FBXL20, ANOS1, TNFAIP3, GALNT14, PROK2, TEX261, VAV3, APOBEC3C, CAPN1, CDA, PLAGL1, BST1, NRXN1, DENND3, SETD1B, FIGN, FURIN, GRN, LASP1, DOCK8, MGAM, ADD1, SCN9A, PRDM1, TIRAP, SLC25A34, MAPK13, TFE3, SLC25A44, PTAFR, SLC9A8, GASK1B, H2BC12, SHC1, LPAR2, CAMTA2, TREM1, ZYX, GPS2, KIF13A, KSR1, PANX2, THBS1, NOD2, RPGR, ATOH8, BPI, SP2, SPATC1, RUNX2, SYNGAP1, BTG1, TAF11L11, PIK3R5, GNA13, SERTAD2, ACTB, RAPH1, SEC16A, ADGRE3, S100A12, ADGRB3, PPP1R18, CST3, C1orf226, ST6GALNAC2, ZSWIM8, RNF26, UBXN2B, ACSS3, ARHGAP24, TGOLN2, IMPDH1, LMNB1, USP22, CREB5, RARA, MYO9B, ARAP1, IL1B, LCP2, SMCR8, CBL, CLTCL1, KCND1, REM2, STAB1, ZEB2, AIF1L, SIGLEC9, UBE2R2, PHLDA1, LITAF, HCAR3, AGO1, FABP4, MYH9, GAS7, LIMK2, FRAT2, TESK2, TMEM131, LYN, GPAT3, SGK1, INPP5D, DCAF15, ZNF608, ATG9A, ACVR1, FHIP1B, CEACAM1, DENND4B, H2AC16, VNN2, FHOD1, SF3B4, TECPR2, EPS15L1, TLN1, LRP3, HEBP1, GPR160, RC3H1, PTGES, TBC1D3L, SOS1, SLC6A4, ADCY4, ATXN7, MAP4K4, CASZ1, SOCS3, ATXN1, CA4, PHACTR2, TMEM127, TG, SIK3, ZNF385A, PTPRJ, OLR1, C16orf54, NOTCH1, ARPC4-TTLL3, INAVA, TLR9, NAIP, PDE2A, DNAAF4, PHF12, NT5DC3, CUX1, STX3, CHPF2, DNAH7, MPP7, TRIB1, FNTB, MAPK14, MYO1F, FCGR2A, ITGB4, NAV3, OMG, SULT1B1, DAP, FTO, SLC71A2, TMEM158, KIAA0040, OR2A7, ARG1, LMTK1, SMG7, CD163, PRKD2, SLC11A1, CNTNAP3, CAV1, CTDNEP1, ABCA1, CRISPLD2, SIGLEC7, MCEMP1, WAS, CNTNAP3B, POLM, LRG1, CACNB4, CDH2, GNAO1, VTI1A, TMEM154, GBA2, INTS3, EPG5, KIF1B, CSGALNACT1, PDK3, WNK1, ABAT, RAB20, MOV10, OSBPL6, CEBPB, ALPK1, DAPK1, DOK4, FYCO1, BCAS3, TNXB, CPEB2, RCVRN, RCOR1, CLEC18A, PIAS3, TGM3, SETD5, APBB1IP
Column: Table2.XLSX-turquoise-GeneID
Caption: Click here for additional data file

Genes (1239): TAB2, CENPO, CPNE2, HPCAL1, FCAR, BICRA, RAB27A, TSHZ3, ACSS3, CAMK1D, IL31RA, NEDD9, NFIL3, NBPF26, NUDT4B, CMIP, BTF3, PLCB2, TGOLN2, DNAAF11, PLB1, ADGRE3, FLNA, ZDHHC8, ITGAD, TNFRSF1A, PTK2B, OR52I2, OR5AN1, GALNS, TRIM3, TTLL4, CDH26, CASZ1, SLC6A4, SHC1, FAM193A, MTMR10, MMP25, CEACAM6, HIPK1, SERINC3, PADI4, LITAF, GNAS, CNTNAP3, CEACAM4, KPNB1, BCL3, ACOXL, GTPBP1, SF3A1, OSM, EFCAB12, S100A9, LTF, MEGF9, ANPEP, ALOX5AP, VPS13D, WSB2, PDLIM2, MAP4K1, LRRC37A2, QSOX1, BASP1, SF3B4, RESF1, SH3RF3, CCDC97, ACVR1, PRDM10, HOXB3, SPTLC2, NLRP6, IL18R1, H2AC16, PLXNA2, DOK3, STAT5B, FHIP1B, SERPINB10, LILRB3, BRPF3, FPR2, RAPGEFL1, NRXN1, AMPH, CAV1, MYO18A, LRP3, ACTN1, MICAL1, GPR27, CD163, SLX4IP, MLXIP, BTG1, INPP5D, PLIN5, BCL9, SH3BP2, THBS1, AHNAK, CHD7, TEKT2, RNPEPL1, LSM12, PRRC2A, STAB1, LILRB2, NAIP, ITIH4, ORM2, FBXL20, NQO2, AKAP13, MYH9, RFX2, COL9A3, NPIPB11, CLCN4, FMN1, GARIN1A, FOXJ2, ANKRD33B, DNAJB5, FTO, CELF2, PTPRJ, EIF1, MVB12B, GPR160, IL1RN, ZNF827, CRISPLD2, PFKFB3, DGKG, MSRB2, NDEL1, SOS2, NSG2, DYSF, MLF2, LRRC70, OSBPL6, RNASE3, ROPN1L, WDFY4, RAB5B, CHSY1, ARSA, THBD, DNAH7, S1PR3, SLC9A8, WIZ, CTRL, SH2D3C, TBC1D10B, CEP295NL, F5, BICDL2, N4BP1, VNN1, TAOK1, APBB1IP, TNRC18, NEBL, IFITM1, DHRSX, ZYX, MAPRE2, RTP5, TLE4, H6PD, FLI1, SH3BGRL3, ZSWIM8, CNTNAP3C, KRT23, ZNF710, DAPK1, RNF144B, WDFY3, MAGEA10, GJB7, CIC, KDM3B, HEBP1, TSPAN2, SLC26A8, CBFA2T3, ERF, B4GALT1, MYO7B, TBC1D2, SIRPA, SF1, UBE2Z, IRAK3, NLGN3, ZNF646, PLEKHM3, POLR2J3, SP110, XKR8, OLFM4, LIMK2, PPP1R12B, CARD6, TMEM121B, KIF21B, NCSTN, ALOX5, ITPRIP, FRY, PRRG4, AFAP1, PHF2, SPATC1, G0S2, ADAP2, ZMIZ1, CAVIN1, FNDC3B, WDTC1, CACNB4, PTGES, FLOT2, VPS37B, RUNX2, FGD3, PPFIA1, PIM2, JAK3, TBC1D3L, FAM219A, AIM2, ARHGEF17, KIAA0930, EHD1, PRAM1, PI4KA, DDX60L, LCN2, R3HDM2, H1-6, MT-CO2, BRD3OS, AOC3, TCN2, CD55, ITGA9, ZNF592, PRUNE2, MGRN1, MAPKAPK2, DOC2B, PRMT2IP, RAB5C, SLA, VWF, E2F3, SLC67A2, RAD23A, RDH5, SLC11A1, CLTCL1, C1orf226, QPCT, OR56A1, ADCY4, ARFGEF3, HAL, TBKBP1, OR52B4, PPP1R18, SMAP2, TMEM272, SBK1, CEBPD, GHRL, HS1BP3, SEC61A2, SH3PXD2A, SLC48A1, TESMIN, STX3, GNAO1, ADD1, GIPC3, NR2C2, EPG5, CDK14, DLG5, OR2A7, CDC42EP3, CTBS, SMG7, TET2, ARHGAP26, IL1R2, TAF6, SCARB1, ANXA3, ATP7B, SRPK1, ITPK1, GBA2, DDAH1, LOC102724971, LHFPL2, ZNF608, SLC1A3, MAP1LC3B2, BTNL8, PIK3R5, KCNC4, KCNN3, TPP1, MSN, SAMD4B, GAS7, NDRG1, WAS, NSMAF, SCN9A, SLC24A4, IFITM10, NATD1, SEMA4A, VAPA, DCTN4, CLEC4D, SERPINA1, TLR2, RHOG, MYO1F, MYD88, SMPDL3A, ZFP92, NAMPT, GMIP, SLC51A, UBR4, SLCO3A1, USP22, SOCS3, SULT1B1, IQSEC1, FCER1G, FYCO1, TLR5, DCAF7, HDAC7, LIN7A, ECE1, ZDHHC18, DHRS12, PLCG2, APOBEC3C, ASS1, PIAS1, AGTRAP, LXN, B4GALT5, SIPA1L3, KATNIP, GBA1, TEX261, EYS, ZNF385A, NACC1, TMEM154, PLXNC1, MTMR7, DENND3, PROK2, MAU2, ANKRD52, CLEC18C, ABCG1, RAB20, B3GNT8, TLR8, CNTNAP3B, PLAGL1, PTTG2, DUSP8, CABLES2, TMEM185B, ITGB4, JDP2, KIAA0825, MAML1, RGPD2, MAFB, PDE2A, ELAPOR1, SLC35E3, NIPBL, PTPN18, OLIG1, RIPK3, CPEB3, SPRY3, SGMS2, LENG8, TP53INP2, CEACAM1, UBQLN2, SLC25A44, PGM5, GOLGA6L7, MERTK, FCGR1A, PTPRN2, CAMP, SLPI, CEP63, ATP11A, KCNA3, IL18RAP, SIK3, ZFAND3, DLG4, SIGLEC10, CMTM1, GRINA, TM9SF2, CCDC71L, OR2B6, OLAH, ERGIC1, DENND4B, FBN1, MYBPC1, AGO1, SORL1, MKNK1, MILR1, KIAA0319, TMEM144, LYVE1, SLC22A4, ZBTB7B, NLRP12, RPH3A, ACTG1, TGM3, DAP, KIAA1958, LRG1, CYP4F12, REXO1, NEK8, LMNB1, ABR, FOSL2, FAM120A, SSH2, EXT1, MBP, MT-CO1, RMI1, ALPK1, DIAPH2, DACH1, AOAH, CST3, TMEM158, CCNJL, MAP2K6, PXK, SECTM1, ACTA2, GPR141, ATP5F1D, TADA3, ALDH1L2, TMEM45B, CYB5R3, IQCN, CD68, RRAGD, DLEC1, SEC14L1, WWP2, UBXN2B, MAP3K14, CLEC4E, NRBF2, RASSF2, TMEM94, MXD3, PACS1, RAP1GAP2, SORT1, GAB2, ZFP36L1, KATNBL1, DOCK2, ZNF652, TAS2R60, CHIT1, INTS3, APOBEC3A, AP5B1, GPSM3, FYB1, NECTIN1, GLT1D1, PRKD2, VTI1A, RGL4, NCOA3, CLPTM1, CYP1B1, MSRB3, TACC1, WIPF1, IDS, REPS2, HCAR3, GSK3A, FAM53B, AKR1B15, PEF1, CYYR1, ARAP3, NEK6, SIRPB2, SULF2, GNG2, PLAUR, SPP1, NACC2, FOXN3, IGF1R, RAPGEF1, ADGRG3, MYO10, ANKRD22, SCGB1C1, FBXL13, CNN2, CCDC170, PRDM1, HNRNPUL1, CSF2RB, TTLL3, CHPF2, LAPTM5, RARA, IGSF9B, IMPDH1, MXD1, IL1RAP, BACE1, KIAA0040, SVIL, NAV3, DOCK4, FCRL5, TECPR2, MARK2, IL1B, USB1, ICAM1, KCND1, UBOX5, PHC2, MGAM, OTUD5, CD33, LPAR2, PYGL, LSMEM1, PRKCB, CRAT, PLEKHO2, ZDHHC19, FCGR3B, CDS2, NME8, DSC2, ARHGDIA, SLC12A6, SPATA6, MANSC1, POFUT2, SLIT1, SBF2, AVIL, RPGR, IGF2R, BET1L, PHF12, PKP4, MCEMP1, KSR1, ORM1, SKAP2, TBL1X, CYSTM1, ACSL1, MKNK2, ABTB1, ARID1A, NAV1, CTIF, DIAPH1, TCN1, PNRC1, ABAT, MINK1, COL7A1, EGLN1, F11R, GATAD2B, PFKFB2, UPK3BL2, FAM168A, SPAG6, SRPRA, IRAG1, LRRN1, C16orf54, MYO1C, RASSF3, PLBD1, SLC4A5, INHBA, FOS, EIF4G3, CA4, RIN3, TMEM131, COL18A1, ECHDC3, MAK, ADAR, POMT2, SUSD6, SLC22A1, IKZF1, CLMN, ST6GALNAC2, MAPK14, THOC5, INHBB, JUNB, S100A12, KAZN, PLPP3, NT5DC3, PI3, DGAT2, SIPA1L2, FCGR2A, FOXP4, ARHGAP17, RCVRN, GNA13, SPNS2, DAPK2, CACNA1E, EPAS1, BICRAL, DHX34, RAPGEF5, LAMB2, SGK1, REL, TRPM6, TRIM25, TFE3, GPR84, SBNO2, CSGALNACT1, MAP2K3, PLK2, XPO6, C5AR1, OR52K1, NOTCH1, ZFHX3, HIP1, HIPK2, MOSPD2, ZNF687, MAVS, PDK3, ELL, HGF, BST1, ZEB2, CXCR2, TAF11L5, RALGAPA2, SNX27, NDST1, TLN1, CUEDC1, CYP27A1, DCAF15, NPEPPS, ATOSB, SLC71A2, SLC41A1, MME, MAST4, ILK, FOLR3, MMP9, PPP2R5D, WIPF2, STK35, TNFRSF10C, PGLYRP1, ATXN1, PYGM, AIF1L, RC3H1, MMP8, CBS, STRADA, NSUN7, CFAP92, RTN3, CACHD1, PRKACA, STEAP4, LDB1, AGBL5, PRDM5, GRAMD1A, CREB5, MAST3, CSF3R, RCOR1, IL17RA, CFP, SPAG1, KIAA0513, ASPRV1, CR1, ADGRB3, GNB2, SERTAD2, DAG1, PRR13, KDM1B, RUBCNL, CFAP45, AKNA, ASPH, CYFIP2, FGF13, CXCR1, KIF27, UPB1, TINAGL1, FHL3, PANX2, STARD10, LRP1, DYNLRB1, TG, COL9A2, TMEM255A, LHX4, PCBP1, AQP7, STX11, CCDC69, UQCRHL, FPR1, RFX1, WLS, CCDC9B, LILRA6, CBL, CAMTA2, ALDH1A2, PHLPP1, ZNF66, SREBF2, PLAU, CXCL1, C2CD3, AOC2, PCBP2, SPOCD1, FKBP5, ARF4, CDH2, LGALS9C, HLA-C, SYNGAP1, PREX1, KCTD12, GPAT3, ATP6V0C, H2BC18, CPSF7, ARID3B, DBN1, SIGLEC5, SOS1, FHOD1, SLC35A4, SIN3B, ELMO1, KREMEN1, TP53INP1, BCL9L, LOC102723475, PHLDA1, HMBOX1, NLRP1, CSAD, NFAM1, FTL, SCRG1, GASK1B, MAB21L3, EIF4EBP2, ZFP36, RAB36, G6PD, B4GALNT2, ZCCHC24, PHACTR2, TIMP2, SLC25A34, TET3, H2BC12, TRIB1, ARAP1, MBOAT7, PATL1, MTF1, ZNF619, S100A11, RCN3, C7orf25, ALPL, RAB14, DNASE1, XYLT1, ZZEF1, SNX20, DPY19L3, ITLN2, SKI, OR52K2, HLX, ANKRD55, PIEZO1, LRP10, LILRA5, SPATA2, MX2, MPP7, RAB3D, EPN1, MT2A, H2AB3, BLTP1, ARHGEF2, ANOS1, HORMAD1, MRC1, ZNF117, CANT1, PELI2, SLC22A15, TPPP, SIRPB1, RASGRP4, ZNF429, ZNF319, NAPA, CHP1, PXN, C3, TLR9, PCNX3, VAMP1, PPARGC1B, MAPK1IP1L, KCTD21, CDKL5, TMEM164, ZNF746, FURIN, SETD5, CCN3, SLC6A6, CCNK, CADM4, TRIM9, TTYH3, KIAA1671, ATOH8, KLHDC8B, FBRS, MAP4K4, ZNF516, TIRAP, IL1R1, TLR6, UBASH3B, TCF7L2, CAPN13, TMEM63C, MYADM, MAP3K3, MOV10, C1RL, SMCR8, ARHGAP1, PTAFR, HECW2, CTTNBP2, CKAP4, MICALL2, INSC, TAPBP, SIGLEC9, KIF1B, ITGAX, MAFG, ANKRD34B, UBE2R2, ABCA13, KIAA0319L, FAR2, TP53I11, GRB10, CST7, MOK, SETD1B, MT-CO3, DMPK, ITGA1, DNAAF4, PDLIM7, RAC1, ETV6, VDR, ARG1, ITGAM, GLMP, HP, IL2RG, OR52B2, MGAM2, CLTC, MAP2, LMTK1, TMEM140, SLC6A19, KIF13A, STARD13, MSRA, SLC28A3, UBN1, AP1G2, WASHC2C, MYO5A, BCL6, CEBPB, RAPH1, NCOA2, LRRTM2, CREBBP, PAK1, CLEC18A, FHIP2A, AFDN, RNASE2, GPS2, CLEC5A, CARD8, ATG9A, C3orf62, TIMP3, CPQ, IRS2, SEMA4D, PLPPR2, DTX4, CHCHD10, STS, HCFC1, SLC7A11, ADM, MAML3, AQP9, SEC24D, DOK4, CD177, ADAM19, LASP1, VASP, OLR1, LOC107983987, MTARC1, DAAM2, NUAK2, PHACTR1, ERN1, CFAP54, PTP4A1, NADK, RNF24, PILRA, AGAP2, MED12, KL, NTNG2, TMEM184B, NCF1, CYP4F2, FRAT2, VAV3, EPS15L1, NHS, INKA2, CHRNA7, NHSL2, MYO9B, BCAT1, SESN2, ARHGAP24, TNXB, FNTB, ZBED6, SIPA1L1, TGFA, MAPK13, CUX1, CEACAM8, MED26, AGFG1, ARHGEF11, LY75-CD302, CAPN1, LRRFIP1, KIF3C, CDA, ZNF106, HEPH, CORIN, GRN, TPST1, MOB3A, MPZ, RPGRIP1, IRF2, ACTB, ATP2B4, CPD, ZDHHC3, PPP1R3B, ARB2A, IL10, TBC1D3B, ARPC4-TTLL3, GPRIN1, GALNT14, LATS2, SLC15A2, MCTP2, RYR3, RAC2, ARID5A, PPP6C, ARHGAP29, DRC12, TNFAIP3, CACNA2D2, SMARCD3, SPDYC, BRD4, WASF3, MBD6, LOXHD1, CTDNEP1, NOD2, NUMB, UBE2D1, TIMP1, ELF4, CLEC1A, HAUS4, SIRPD, LRRC75A, GPR107, H1-4, DIP2B, ACIN1, FTH1, CRISP3, ZHX2, BCAS3, P2RY13, OPLAH, CKLF-CMTM1, DUSP1, ANKRD2, EPHB1, LYN, MAP4, DNM2, KLF7, KCNJ15, CHI3L1, FBN2, AGPAT1, ATXN7, S100A8, APLP2, VNN2, SP2, MAPK7, PBX3, MCTP1, KMT2D, IFITM2, SSH1, SEC16A, RFLNB, STAT3, USP10, TMEM88, SIGLEC7, DOCK5, CD74, POLM, POMK, BEND7, FAM53C, NR6A1, BTG2, BAZ2A, BCORL1, ACTN4, MEF2D, PLIN4, PROC, STIMATE-MUSTN1, H3-7, CDC42EP2, OMG, TNFAIP2, CXCL16, BMX, ST3GAL1, ADAMTS2, LRRC4, EVI2B, EPHB4, HEG1, INAVA, TESK2, SP1, HRH2, ZNF384, PABPC1L, TPCN1, TDRD9, TPCN2, KDM6B, FIGN, GYG1, CPEB2, RNASEK, TLE3, STK10, FKBP1A, NPIPB9, RBP7, ACP3, KATNB1, ANXA11, TMCC3, WNK1, BPI, ATP2C2, TMEM106A, RELT, ABCA1, CD24, RUBCN, ATF7-NPFF, SRCAP, HCAR2, LPCAT3, NBEAL2, TREM1, TMEM127, PADI2, CCNI, PML, LCP2, RNF26, REM2, ATG2A, PLXND1, LTB4R, MEGF11, PNPLA1, SPTY2D1, FMNL1, NIBAN1, ZNF341, FABP4, PCNX1, TAF11L11, ABHD4, DCST1, TRAF3IP2, PIAS3, POU2F2, KCNE1, APPL2, PGGHG, ST6GALNAC3, DHRS9, DOCK8, TANC2, RBM47, QTGAL, CYP4F3, GMDS
Column: Table2.XLSX-turquoise-SYMBOL
Caption: Click here for additional data file

Genes (219): LRRC2, HACD1, SELENOI, CCNB1, DIAPH3, LINGO3, MLH3, DNAI4, FAM185A, CDC25C, CEP57L1, PUS7, SLC22A16, RAD9B, DNAH14, LNPK, ARHGAP11A, SWT1, ARHGAP42, ZC3H6, FANCL, EPDR1, ESCO2, FLACC1, CDCA2, SLC39A8, EZH2, PTPRA, GAS2L3, PCNT, AKR1E2, ZKSCAN1, CEP70, P3R3URF-PIK3R3, RUFY1, KIF23, MCM10, SPC25, CCDC15, ANGPT1, EPB41L4A, AKAP7, OPHN1, ARL13B, CCNE2, MACO1, TERF2, KLHDC1, JSRP1, TIPIN, ATRIP, MCM4, DEPDC1, MASTL, CCT2, KNL1, DCUN1D4, SLC45A4, TRMT1L, FMC1-LUC7L2, IFT122, RAB23, ABCB10, HDGFL3, FAM114A2, INTU, LARP1B, MKI67, UBXN2A, CNTLN, C19orf33, ACSL6, KIF15, CCDC169, MAP3K7CL, AK7, SLC9C1, GPLD1, ANKRD13C, SPPL3, DTL, CCDC18, PHLPP2, RBL1, ADAMTS3, ANLN, AURKA, SLC22A23, PHF7, ZNF418, LY6G6F-LY6G6D, CCDC175, KIF14, RPA1, DNA2, MYO1D, PARPBP, TLN2, GGNBP2, CHEK2, ZNF175, SPTA1, TNNC2, NAALADL2, RHOBTB3, CAPRIN2, STYK1, KPNA5, PRELID2, NRXN3, CDKN3, SUCO, LIN9, MED12L, DPF3, CNKSR3, GYPA, HBA1, TOP2A, TBC1D31, ABCC4, ATP23, SKA1, MYL12A, MIPOL1, PAPSS1, ATF7IP2, XIRP2, TLCD4, RNF32, POLQ, RHAG, POLE2, HMBS, VIP, ABCG2, APLF, SEC62, CENPK, HBB, TFPI, CIT, CCDC169-SOHLH2, DCBLD2, TRAPPC3L, PLCH1, PLOD2, HMMR, HBA2, MYH10, LARP4, CHEK1, CENPE, DMC1, SOX6, TXNDC16, EPCAM, TEX9, BUB1B, GOLGA1, KIF20B, DOT1L, MORC1, CENPF, IFT74, STRN3, DLGAP5, KIF11, RARS1, TMEM232, PDGFRA, NEIL3, UGGT2, CENPI, PMFBP1, FADS2, PSD3, BRIP1, NCAPG, EGLN3, CDC42BPA, KIAA1586, DIPK2A, RANBP17, ASPM, RELN, ABCB5, SMC1B, VRK1, GINS1, POC1B, BUB1, SLC25A21, ENKUR, SLC30A10, KIF4A, ZNF730, LRRC37A3, CCDC150, YY1AP1, ZNF577, CRPPA, CLEC16A, TFRC, TCEANC, PLS1, NPR3, CENPH, EMC3, RBM33, NUSAP1, PLSCR4, CR1L, UBE2D2, ZBTB8A, MROH8, ZWILCH, MAGI2, ACVR2A
Column: Table2.XLSX-yellow-GeneID
Caption: Click here for additional data file

Paper: PMC8554330 (part 2 of 3)
